Paper: PMC10803731
Gene lists read by software from the paper's tables and supplementary files (Rummagene). Names were converted to human gene symbols, whatever the organism studied; row order is not kept.

Column: 41416_2023_2508_MOESM1_ESM.docx-3-Unnamed_2
Genes (7): ALDH1A1 CDH2 PROM1 SNAI1 SNAI2 TGFB1 VIM

Column: 41416_2023_2508_MOESM1_ESM.docx-6-Target
Genes (78): AFF4 AGO1 AKT2 AKT3 BCL2 BCL2L11 CCNT2 CDK6 CDKN1B CDV3 CELF1 CPEB3 DDIT4 DDX3X DDX6 DICER1 DYRK3 E2F3 ETS1 FMNL3 FOS GATA6 HDGF HMGA1 HMGA2 HMGB1 HSPA1B HUWE1 IGF1R ITGA3 JAG1 KMT2D LYN MAZ MCL1 MDM4 MXD1 MYC NCOA3 NR6A1 NUFIP2 PEG10 PHACTR2 PIK3R1 PLAG1 PLAGL2 PMAIP1 PPP1R15B PPP2R2A PTEN QKI RAB40C RAP2C RPL12 SERPINH1 SHOC2 SIRT1 SLC10A7 SMAD2 SP1 TGFBR1 TGFBR3 TIAM1 TMTC3 TNFRSF10B TNPO1 TNRC6B TUBB TUBB2A VCL VEGFA YAE1 YOD1 ZBTB34 ZBTB37 ZBTB5 ZEB2 ZNF805

Column: 41416_2023_2508_MOESM1_ESM.docx-8-Target
Genes (6): ANKS1A GNG13 MTHFD1L MYC PRDM16 SFTPB
